Paper: PMC9135684
Source: Rummagene, which extracts columns of genes from supplementary tables. Genes are given as human symbols even where the study used another organism, and not in the table's order.

Column: 41598_2022_13135_MOESM1_ESM.docx-0-ID
Caption: and analyzed its ability to predict DCM. The entire workflow is shown in Fig. **1**  Supplementary Table 1
Genes (271): ACE, ADAM18, ADAMTS14, ADAMTS4, ADH1B, AEBP1, AGTR2, AK5, ALOX15B, AMHR2, ANKRD34C, AOX1, APCDD1L, APLNR, APOA1, AQP10, AQP3, AQP4, ARMS2, ASPN, ATP1A4, ATP1B4, ATRNL1, BIRC7, BLM, BPI, C16orf89, C1QTNF2, C1QTNF7, C1orf105, C4orf54, CA14, CAPN6, CCL24, CCR7, CD163, CD177, CD1C, CD1E, CD2, CD3D, CD3E, CD3G, CD6, CEACAM3, CENPA, CERS1, CFTR, CHD5, CHRNA3, CMA1, CMTM2, CNTN3, COL10A1, COL14A1, COL22A1, COL9A1, COMP, CRACD, CREG2, CRISPLD1, CTSG, CTSW, CX3CR1, CXCL10, CXCL11, CXCL9, CYP11A1, CYP4B1, CYP4F3, CYP4Z1, CYS1, DHRS7C, DNAH8, ECRG4, EIF1AY, EREG, ESM1, ETNPPL, EXOC3L4, FAM180B, FAP, FATE1, FCER1A, FCGR3B, FCN1, FCN3, FCRL3, FCRL6, FGF10, FKBP5, FMOD, FNDC1, FREM1, FRZB, GALNT15, GAP43, GDF6, GFRA3, GLIS1, GMNC, GNMT, GPR68, GPR84, GSG1L, GSTM5, GZMA, GZMB, GZMH, HAAO, HAPLN1, HBA1, HBA2, HBB, HDC, HMGCS2, HOPX, HRK, HSH2D, HTR2A, HYAL4, IL10, IL17D, IL17RB, IL18R1, IL1R2, IL2RB, IL33R, IL34, ISLR, ITGAL, KCNIP1, KCNK17, KIAA1755, KLHDC8A, KLRB1, LAD1, LAMP5, LBP, LCN10, LCN12, LCN15, LCN6, LEFTY2, LGI3, LHCGR, LRRC15, LRRC17, LRRC55, LSP1, LTB, LUM, LY9, LYPD1, LYVE1, MARCO, MCEMP1, MDK, MFAP4, MGST1, MKRN2OS, MS4A1, MT1A, MXRA5, MYH6, MYL1, MYOC, NALF2, NDP, NGEF, NKG7, NME8, NPPA, NPPB, NPTX2, NRK, NRXN2, NTM, OASL, ODAD2, OGDHL, OGN, OLAH, OPCML, OVCH1, OXER1, P3H2, PCSK1, PENK, PHLDA1, PI15, PI16, PLA2G2A, PLA2G4F, PPEF1, PPP2R2B, PRF1, PRKAG3, PROM1, PRSS35, PTN, RARRES1, RASEF, RASL11B, RGS4, RHBDL3, RNASE2, RPS4Y1, RTL3, RYR3, S1PR5, SAA1, SAMD11, SAMD3, SARDH, SCGN, SCUBE2, SERPINA3, SEZ6L, SFRP4, SGPP2, SH2D1B, SHISA2, SIGLEC9, SLAMF7, SLC11A1, SLC16A9, SLC1A7, SLC25A18, SLC38A8, SLC6A4, SLCO4A1, SLCO4C1, SMOC2, SSC5D, SSTR5, STAB2, STAC2, STAT4, SULT1B1, SYN2, SYTL5, TBC1D10C, TBX21, TCF24, TDRD9, TENM4, THY1, TLL2, TMEFF2, TMEM119, TMEM130, TMEM200A, TMIGD3, TMT1B, TNFRSF4, TNMD, TNNI1, TUBA3C, TUBA3D, TUBA3E, UNC80, USP9Y, VGLL2, VSIG4, WNK3, WNT9A, XG, ZAP70, ZBP1, ZNF365

Column: 41598_2022_13135_MOESM1_ESM.docx-0-Gene_Name
Caption: and analyzed its ability to predict DCM. The entire workflow is shown in Fig. **1**  Supplementary Table 1
Genes (269): ACE, ADAM18, ADAMTS14, ADAMTS4, ADH1B, AGTR2, AK5, ALOX15B, AMHR2, ANKRD34C, AOX1, APCDD1L, APLNR, APOA1, AQP10, AQP3, AQP4, ARMS2, ASPN, ATP1A4, ATP1B4, ATRNL1, BIRC7, BLM, C16orf89, C1QTNF2, C1QTNF7, C1orf105, CA14, CAPN6, CCL24, CCR7, CD163, CD177, CD1C, CD1E, CD2, CD3D, CD3E, CD3G, CD6, CEACAM3, CENPA, CERS1, CFTR, CHD5, CHRNA3, CMA1, CMTM2, CNTN3, COL10A1, COL14A1, COL22A1, COL9A1, COMP, CRACD, CREG2, CRISPLD1, CTSG, CTSW, CX3CR1, CXCL10, CXCL11, CXCL9, CYP11A1, CYP4B1, CYP4F3, CYP4Z1, CYS1, DHRS7C, DNAH8, ECRG4, EIF1AY, EREG, ESM1, ETNPPL, EXOC3L4, FAM180B, FAP, FATE1, FCER1A, FCGR3B, FCN1, FCN3, FCRL3, FCRL6, FGF10, FKBP5, FMOD, FNDC1, FREM1, FRZB, GALNT15, GAP43, GDF6, GFRA3, GLIS1, GMNC, GNMT, GPR68, GPR84, GSG1L, GSTM5, GZMA, GZMB, GZMH, HAAO, HAPLN1, HBA1, HBA2, HBB, HDC, HMGCS2, HOPX, HRK, HSH2D, HTR2A, HYAL4, IL10, IL17D, IL17RB, IL18R1, IL1R2, IL2RB, IL33R, IL34, ISLR, ITGAL, KCNIP1, KCNK17, KIAA1755, KLHDC8A, KLRB1, LAD1, LAMP5, LBP, LCN10, LCN12, LCN15, LCN6, LEFTY2, LGI3, LHCGR, LMF1, LRRC15, LRRC17, LRRC55, LTB, LUM, LY9, LYPD1, LYVE1, MARCO, MCEMP1, MDK, MFAP4, MGST1, MKRN2OS, MS4A1, MT1A, MXRA5, MYH6, MYL1, MYOC, NALF2, NDP, NGEF, NKG7, NME8, NPPA, NPPB, NPTX2, NRK, NRXN2, NTM, OASL, ODAD2, OGDHL, OGN, OLAH, OPCML, OVCH1, OXER1, P3H2, PCSK1, PENK, PHLDA1, PI15, PI16, PLA2G2A, PLA2G4F, PPEF1, PPP2R2B, PRF1, PRKAG3, PROM1, PRSS35, PTN, RARRES1, RASEF, RASL11B, RGS4, RHBDL3, RNASE2, RPS4Y1, RTL3, RYR3, S1PR5, SAA1, SAMD11, SAMD3, SARDH, SCGN, SCUBE2, SERPINA3, SEZ6L, SFRP4, SGPP2, SH2D1B, SHISA2, SIGLEC9, SLAMF7, SLC11A1, SLC16A9, SLC1A7, SLC25A18, SLC38A8, SLC6A4, SLCO4A1, SLCO4C1, SMOC2, SSC5D, SSTR5, STAB2, STAC2, STAT4, SULT1B1, SYN2, SYTL5, TARP, TBC1D10C, TBX21, TCF24, TDRD9, TENM4, THY1, TLL2, TMEFF2, TMEM119, TMEM130, TMEM200A, TMIGD3, TMT1B, TNFRSF4, TNMD, TNNI1, TUBA3C, TUBA3D, TUBA3E, UNC80, USP9Y, VGLL2, VSIG4, WNK3, WNT9A, XG, ZAP70, ZBP1, ZNF365

Column: 41598_2022_Article_13135.nxml--Gene_ID
Caption: the area under the curve (AUC). The AUC value of each gene (Fig. 7A–G): CXCR**1**  Multiple logistic regression of dilated cardiomyopathyCX3CR1ADORA3AGTR2CXCL10CXCL11CXCL9SAA1
Genes (7): ADORA3, AGTR2, CX3CR1, CXCL10, CXCL11, CXCL9, SAA1
